Paper: PMC13601609
Gene lists read by software from the paper's tables and supplementary files (Rummagene). Names were converted to human gene symbols, whatever the organism studied; row order is not kept.

Column: 41467_2026_77043_MOESM1_ESM.pdf-2-Unnamed_0
Genes (12): NEK2 NEK11 NEK7 ZMYND8 NEK4 NEK5 NEK10 NEK1 NEK8 NEK6 NEK9 NEK3

Column: 41467_2026_77043_MOESM4_ESM.xlsx-Fig_4-Unnamed_1; 41467_2026_77043_MOESM4_ESM.xlsx-Supp_Fig_5-Unnamed_1
Genes (8): GAPDH NEK5 NEK7 NEK2 NEK6 NEK4 NEK1 NEK3

Column: 41467_2026_77043_MOESM4_ESM.xlsx-Fig_4-Unnamed_4; 41467_2026_77043_MOESM4_ESM.xlsx-Supp_Fig_5-Unnamed_4
Genes (5): NEK11 GAPDH NEK10 NEK9 NEK8
